Paper: PMC5083744
Gene lists read by software from the paper's tables and supplementary files (Rummagene). Names were converted to human gene symbols, whatever the organism studied; row order is not kept.

Column: CAM4-5-2899.nxml--Gene_symbol
Caption: commonly found in both the MRA and the MARINa algorithms (Fig. 3A and Table **1**)  List of 28 master regulators that control geraniol‐specific cell cycle signaturesE2F8MYBL2EZH2CENPFHMGB2HMGB3TIMELESSCBFBRUVBL1PWP1FOXM1PTTG1MYBWHSC1KNTC1RUVBL2MYBL1EWSR1PHF1CD3EAPJMJD1CTFAP2AHMGXB4PA2G4GTF2IRD1TFDP1ACTL6AAHCTF1
Genes (28): RUVBL2 POLR1G GTF2IRD1 EWSR1 MYBL2 MYB PWP1 TFAP2A TIMELESS TFDP1 AHCTF1 MYBL1 CENPF JMJD1C ACTL6A NSD2 HMGXB4 HMGB2 PHF1 EZH2 PA2G4 PTTG1 HMGB3 E2F8 CBFB FOXM1 RUVBL1 KNTC1

Column: CAM4-5-2899-s012.docx-3-Table_S4_List_of_79_LES_genes_that_cover_all_of_the_LES_genes_from_cell-cycle_and_proliferation_gene_signatures_2
Caption: Table S1. Summary of Dunn index in the different cluster size by clValid analysis. Table S2. Classification of monoterpene‐treated PC‐3 cell microarray samples by Random Forest. Table S3. List of 28 gene signatures of Gene Ontology Biological Process in the geraniol cluster. Table S4. List of 79 LES genes that cover all of the LES genes from cell cycle and proliferation gene signatures. Table S5. The result of MARINa analysis: 224 TFs that were activated or inactive in the geraniol cluster. Table S6. List of 58 target genes of E2F8  Click here for additional data file
Genes (79): SMC4 CKS2 KIF22 ESPL1 KIF23 MKI67 CDC20 CCNA2 BUB1B TPX2 NEK2 CDC7 KIF11 SKP2 CDKN2C EHF NCAPH HSPA2 MCM2 CDC45 CDC25A NDP RAD54L EMP2 KIF15 CHEK1 EGF KPNA2 POLA1 MPHOSPH9 TNFRSF11A DTYMK MAD2L1 RAD51 POLE BRCA1 DLGAP5 PLK1 NASP PPP5C CDC25C CDT1 CDKN3 KNTC1 CENPE BIRC5 CIT RAD54B ATR GMNN PRC1 BUB1 DDX11 DBF4 PKMYT1 CDK6 CENPF TTK TIMELESS TIPIN TGFB2 XRCC2 FANCG RACGAP1 PTN CDK2 E2F1 AURKA TRAIP UBE2C IL1B STMN1 MAP2K6 TGFBR2 KIF2C BRCA2 NUSAP1 POLD1 FBXO5

Column: CAM4-5-2899-s012.docx-4-Table_S5_The_result_of_MARINa_analysis_224_TFs_that_were_activated_or_inactive_in_the_geraniol_cluster_2
Genes (224): ID3 AFF4 MAFF HOXC6 LZTFL1 MXD1 ETS2 ZHX2 TCF25 CBFA2T2 NR4A2 ZNF23 NFIL3 GTF3A NR1D2 PHTF1 TCEAL1 FOSL2 GTF2B ZNF606 TIMELESS DEK EHF ZBTB11 ZMIZ1 GTF3C1 HMGB3 JMJD1C ZSCAN5A IRF7 POLR1G SLC2A4RG ZSCAN31 PLAGL1 PWP1 CEBPB NFAT5 ETV1 NR3C1 TULP3 APPL1 TP53 ZNF165 BAZ2B PPARG PTTG1 MXD4 ZNF207 PRDX3 CREB3 HBP1 RUVBL2 IRF6 ZNF354A MNT CREB3L2 BAZ1B SUPT16H NSD2 SOX9 TLE1 KLF4 BTF3 KRABD4 FOXM1 ZSCAN16 GTF2IRD1 ZNF248 ZBTB10 PBX1 NCOR1 IRF1 HOXA5 ZMYM4 FOXJ3 ZNF211 IRF9 ZNF571 UBE2N PHF21A SMARCAL1 HOXB13 JUND ZNF329 TRIM29 RUVBL1 UBP1 SIRT1 SMAD3 ATF6 BMAL1 STAT6 ELAVL2 PA2G4 SMARCA2 ZNF334 CENPF ZNF224 HMGB2 SP140L CBFB ZNF263 ILF2 ZNF410 ELK4 ZNF467 NPM1 ZNF274 HMBOX1 NFYB NFE2L1 LZTR1 RCAN1 MYB PHF1 ZNF75D KNTC1 SP100 ZNF589 BCL11A ZNF394 APBB2 TFAP2A EZH2 MEN1 SUB1 DMTF1 TCF12 RNF19A HMGXB4 ELF1 ZNF611 ACVR1 STAT1 JUNB SIM2 ZBTB20 KLF13 KLF11 HLF DNAJC1 ID1 CNBP SMAD7 TERF1 FOXA2 PRDM4 EWSR1 MXI1 SMAD6 GTF2H1 ZNF195 TCF4 BMP6 TRPS1 AP5Z1 FUBP1 STAT2 TSC22D3 MYO6 ZNF557 JARID2 ZNF768 MEF2A ZBTB1 FST SQSTM1 ZNF134 GBX2 DR1 FOXO4 ZMYND11 ERC1 ZNF468 ATF3 MYBL1 GATAD1 TARDBP E2F8 JUN HMGXB3 BCLAF1 TGIF1 ZSCAN18 ZNF281 ZNF84 SATB1 RFX5 FOS TFCP2 CEBPG ZZZ3 ZNF331 NR1D1 ZNF304 FOSL1 HNRNPAB ZNF44 TULP4 DDIT3 NFE2L2 TCF7L2 TFDP1 ACTL6A ZNF189 ZNF264 RCOR3 NR2F1 KHDRBS1 KLF6 KLF5 HMG20B HIVEP1 MYBL2 PHB1 KLF3 KLF7 MAFG BCL6 TRAK1 AHCTF1 BBX XBP1 SUPT5H
